Paper: PMC9297797
Gene lists read by software from the paper's tables and supplementary files (Rummagene). Names were converted to human gene symbols, whatever the organism studied; row order is not kept.

Column: VMS3-8-1640.nxml--Unnamed_1
Caption: Ten proteins (HSPB7, MYH11, COL1A**2**)  Parallel reaction monitoring (PRM) profiles of proteins at days 0, 3, and 7. Three biological replicates were run for each sampleGene namesHSPB7MYH11COL1A2MYL6COL1A1COL3A1AHSGNDUFS6MYL6BALDOC
Genes (10): AHSG, ALDOC, COL1A1, COL1A2, COL3A1, HSPB7, MYH11, MYL6, MYL6B, NDUFS6
